Source: Rummagene, which extracts columns of genes from supplementary tables. Genes are given as human symbols even where the study used another organism, and not in the table's order.

Genes (10): CCR5 CD4 CD44 CD8A CTLA4 CXCR3 ICOS NT5E TNF TNFRSF18
Column: nihms-1719893.nxml--Ab
Caption: were prepared for flow cytometry staining as previously described using the Abs listed in **Table I**  Ab clones used for flow cytometryFoxp3CD3eCD4CD8CD25CCR5CD44CD73Ki67CTLA-4CXCR3GITRICOSIFN-γTNFLive/dead

Paper: PMC8281504
